Paper: PMC3514134
Source: Rummagene, which extracts columns of genes from supplementary tables. Genes are given as human symbols even where the study used another organism, and not in the table's order.

Column: 1423-0127-19-97.nxml--Haplotype
Caption: prediction of GO development in male GD patients is the 3-locus model (balance accuracy, **6**)  Estimated frequencies of the haplotypes inferred from rs1003199, rs7709212 and rs6868898 among male Graves disease patients with or without Graves ophthalmopathyHA1HA2HA3HA4HA5HA6HA7HA8
Genes (6): KRT38 KRT35 KRT36 KRT37 KRT31 KRT34
